Paper: PMC3370649
Source: Rummagene, which extracts columns of genes from supplementary tables. Genes are given as human symbols even where the study used another organism, and not in the table's order.

Column: mmc2.xls-Kinase_screen_-_effects_on_TNFa-Unnamed_3
Caption: and LPS-induced changes in TNFα secretion monitored by ELISA (Figures 1A and 1B and **Table S1**)  Table S1. Kinase Screen—Effects on TNFα
Genes (178): CDK9, GUK1, PIP5K1A, OSR1, CDK18, ATR, PIK3CB, TSSK6, RPS6KA2, DGKA, CHEK2, CAMK1, ITPK1, BCKDK, MAPK8, TRIB3, PLK1, STK11, PAK4, AK2, PSKH1, GK, CDK16, GSK3B, IKBKE, SHPK, CDK2, MAP2K5, MAPKAPK3, PRKAA1, ACVR1B, MAPK15, SPHK1, HSPB8, PKN2, IP6K2, MAPK11, CNP, MLH1, ACVR1, PLK2, AURKA, CSNK1A1, PGK2, CSNK1E, MAP3K11, PKMYT1, DTYMK, SGK1, LIMK2, DCK, NME4, GCK, ARAF, MAP2K2, GRK5, PIP5K1B, RPS6KA6, PCK2, RIPK2, TRAP1, MATK, PIM1, NME3, CDK6, FGR, AURKB, NME2, MAP2K3, PANK3, FASTK, STK17A, BLK, FRK, PHKG2, NEK7, TGFBR2, LYN, RET, CSK, PIP5K1C, TSSK3, NAGK, AK1, PIP4K2C, PRKCI, PDXK, PRKCZ, MAPKAPK2, CDK5, ADK, PRPS1, CKB, CKM, ITK, ACVRL1, MAPK13, CDK7, NME7, DYRK2, NME1, PRKRA, LIMK1, DLG5, SGK2, SGK3, PI4K2B, AKT1, CDK4, PDK2, DGUOK, PKM, RIOK3, EIF2AK1, PI4KB, FN3K, DDR1, MAPK1, MAP3K8, HK1, SPHK2, MPP1, MAPK14, STK38, GALK1, CHKB, AK5, PRPS2, TXK, MAP3K7, HIPK3, RPS6KB2, VRK1, PRKG1, MAPK3, NDUFA10, PMVK, MAP2K4, TWF1, CLK3, ETNK1, AKT3, DGKG, TP53RK, CAMK1G, CDK17, TAF9, LCK, MVK, STK3, PFKL, PI4KA, PLAU, TEC, PDK3, PBK, PI4K2A, RIOK1, CAMK2A, RAF1, CHEK1, STK16, CSNK2A1, PFKP, PMS1, EPHA4, CAMK1D, KHK, PFKM, NEK6, PIK3CA, GALK2, UCK1, STK10, NRBP1, RPS6KA3, PRKCD, DAPK3
